Gene lists read by software from the paper's tables and supplementary files (Rummagene). Names were converted to human gene symbols, whatever the organism studied; row order is not kept.

Genes (803): H1-4 SLC25A24 HNRNPA1 H2AC20 CHD4 CANX NFATC2 TAGLN2 NCOA5 TES HSD17B10 RECQL RAB1B NOP56 NONO RCC1 TMED10 ATP5F1A EZR GSR ADD3 XPC RPS19 SH3KBP1 HNRNPUL2 RRP1 PCBP3 TAP2 RBM25 MT-CO2 RAB11A PDIA4 AHCTF1 RPL12 CYP7A1 STOM NOP14 MYH9 A1BG ARPC1B FUBP1 POLR2E PDIA3 SPRR2E KRT6B SMARCA4 TIPARP KRT9 TOLLIP SMARCE1 EEF1D GSN XRN2 CYB5R1 HNRNPC H1-2 SIN3A MYL6 PHF1 SMC1A FGA ZC3H14 ZNF592 F5 RPS2 DSG1 CHCHD3 PYHIN1 SOX21 C3 RFX1 DDX39A CLU CAST TOP2B SPTBN1 HP1BP3 EEF1G CLIC1 IDH1 NCLN CTSG RAE1 ACSL3 RPL22 MSN HMGN1 RNH1 LDHA RHOC CORO7 APOA2 SAP18 RRP1B KRT8 ARF5 USP5 RPL30 PEBP1 RPS6 PML ZNF207 PKP1 RPS20 LRRC15 HLA-C ANXA7 EEF1B2 GLUD1 VIM SERPINA3 EIF4G3 WIPF1 RRP12 ACTBL2 LUM RPL8 DDB2 THRAP3 RSL1D1 PDS5A ALDH9A1 PRPF6 POR UHRF2 RPS7 GIMAP1 COL6A1 TMED9 RPL31 PPIB HSPE1 THYN1 DSC2 PRPF40A DDX27 NFKB1 COL5A1 DSC1 DOCK2 SFXN1 GP5 CREB1 ELANE RPL23A LCP1 EIF4A3 RAB3A ESYT2 RPL15 ADRM1 HNRNPD SND1 ANKRD44 ABCB10 THOC2 SYNE2 H1-3 EIF5A2 MAP4 TF MACROH2A1 IK GAR1 OPA1 CAPZB SUMO4 ATP5F1B NUMA1 SLC25A3 CPT1A SNRNP200 HMGA1 MTSS1 PRKDC ATOSA ARID1B CAT CPN1 EIF2S3 MECP2 TCOF1 VDAC3 CHAMP1 C1QTNF3 PTMA ACTL6A ATIC POSTN EVL HBZ EPRS1 RPL28 HSPA4 RAB1A EIF4A1 HLA-DRB1 PTBP2 SF3A2 BLM RPS21 ELAVL1 ACIN1 HDGF PTPN6 RPL27 ARPC2 CKAP5 CAPG PHB1 RPN1 TPR SUPT5H RPL4 LONP1 SP110 ITIH1 RAB5C PARP14 HMGB3 IL16 CYBB NOLC1 APOH NUP50 RAB7A DHX15 CMAS ATP1A1 HSP90B1 NPM1 DSP CFD PSIP1 PLEC CCT4 LIG3 RPL11 SERPINB1 RAB35 ATRX SRSF1 RPL23 WBP11 BRD3 TGM3 SMARCA2 PFKP NSUN5 SERPIND1 RAD50 SYNE3 DDOST FERMT3 HGFAC ZNF652 HBB GLIPR2 HNRNPA2B1 RPL13 BASP1 SEPTIN1 DDX46 NAT10 KRT5 SLC25A5 ACTB BRD4 DMAP1 P4HB KRT86 TUBB1 SUB1 LMNB1 RAI14 TARDBP TMPO H1-0 TOR1AIP1 MPO GPATCH4 HNRNPH1 PSMB9 ECH1 RAN IMPDH2 NUP93 RPS14 IFI16 VASP IGFBP2 MEN1 SUPT16H RPS3 KRT85 SSRP1 KRT6A FN1 TLN1 RBM22 AZGP1 CDH13 RCC2 PNKP VWF H1-1 RFX5 CDC42 LASP1 CBX5 WASF2 HLA-DPA1 HIBADH RPS25 FAM162A EXOSC10 RAB14 HSPD1 TPI1 BLVRA SNRPA SF3B3 NBN COMP INO80 UGP2 CSK RAP2A DNAJA2 SLTM ITIH4 SRRM2 PPP2R1A PDS5B H1-10 RPL17 CYFIP2 AHNAK APOC3 HSPG2 SP140L TCEA1 CCT3 SEMG1 SRSF7 GMIP C5 KRT1 IQGAP1 HBD MMP9 TFAM RPL26 DDX5 SERBP1 SNRPB2 ALB CUL4B SERF2 NDRG1 SPTAN1 KRT71 PTDSS1 CD19 COPA IKZF1 RPS27L BCAP31 C1QTNF7 C1orf174 GP9 ZFP91 UQCRC1 ITIH2 AK2 EWSR1 PRSS1 NNT PSMA6 CTDSPL2 DKC1 HMGN2 RPL13A POLDIP3 CR2 CHIA ATP6V1A ILK SP100 HADHB MYBBP1A IMMT EIF4B CORO1A H2AX TGM2 A2M EIF3H RALY TUFM RAB8A ATP13A1 MMRN1 SMCHD1 HNRNPA3 CDKN2AIP H2AC25 SMC5 PRPF31 ARHGEF1 IGLL5 RNPS1 SMARCA5 RPS4X BPI CAPZA1 ALDH18A1 ACTR3 DECR1 FLOT2 HMGN3 EIF2S1 PPP1R12A EBNA1BP2 TGM1 GLOD4 APOE SYNCRIP SMARCC2 APOB NDUFA10 CALR ETFB GOT1 RBM28 ADAR ELMO2 HNRNPM RPL35A HMGN4 KRT2 SART1 UBTF TPM3 EMILIN2 RANBP2 HMGB1 DTD1 TXN PRKCB EIF2S2 DNTTIP2 HDAC1 TMEM109 ALDOA PPP1CA XRCC6 UBA52 ADD2 DDX24 LDHB AIMP1 ETFA TAF4 FABP1 DDX17 SDHA OXCT1 GALK1 KRT10 CHTOP CENPB H2AC21 ALDH4A1 ITGB1 CPNE1 H2BC21 RPL6 MEF2C H2BC12 FLNA C9 PDCD11 LYZ KPRP ATP5F1D ANXA5 SH3BP1 GCA KRT19 DHRS2 VIL1 HNRNPH3 UBE2NL TOP1 CCT7 PDLIM1 RBBP5 RPSA PPP1CB MT1X SAFB COL14A1 MYO1G CKAP4 FUS KRT84 MYL9 AHCY SRP14 EIF2B4 HSPA9 WDR43 BCAM EBF2 SNX2 HNRNPU RPL18 EPB41 AARS1 SEPTIN9 THBS1 CD22 NOC2L TM7SF2 HRNR BTK YY1 PAX5 GOT2 NUP88 MDH1 KRT17 OGDH TMX1 MTDH RPL7A SF3B1 PRPF8 NOL6 PSMA3 ARPC4 RPS15A CNTN4 KHDRBS1 PTBP1 RPLP0 PGK1 RPS28 SF1 YTHDC1 DDX18 SEPTIN6 DEK B3GAT3 ALOX12B DLST THBS3 INPP5D RAP1B PSMA1 KRT39 NR2C2 DLD HNRNPK BRD2 YIPF3 KRT36 NUCKS1 NUP214 VCP NCCRP1 SFPQ STK10 MNDA HSPA5 HNRNPL RPL27A FLNB H1-5 UBXN4 RPL35 KRT77 ESYT1 SEC24C CAP1 RAB27A SCAF4 RBMX BHMT2 LBR UGDH RPS23 NOP58 FARSB HSPA8 SIPA1 DSG4 ARHGAP9 CDC5L MACF1 ABCF1 PSMA2 TUBA1B FLG2 PHB2 KRT16 NDUFB11 KPLCE RBM3 HSPB1 FIP1L1 UBA1 FASN ARHGAP17 SLC25A12 PARP1 RPL29 ADD1 NT5E TUBB FABP5 KPNB1 PIP4K2A DDX21 SF3A1 AMBP MARCKSL1 BCL11A IST1 KRT18 F2 DNAJC13 SRSF6 ARID1A SLC25A22 PPIA APOA4 EEF1A1 GNB1 LAP3 NUCLEOLIN BCLAF1 DYNC1I2 ARHGDIB SRRT RBM33 HK1 YWHAZ DPYSL2 ZNF638 DDX3X HCFC1 NOP2 RPL7 RPS18 PCBP1 SRSF3 SRP72 FBLN1 RPL19 ZNF800 PLG RBM15 PHF3 CCDC154 TP53BP1 BIN2 BUB3 HPR MYO18A ALDH2 GPD2 APOD NSUN2 APEX1 TAF6 PDIA6 RPL14 BOD1L1 SNRNP70 PLVAP SEPTIN7 ANXA2 APBB1IP EEF2 LTF UQCRC2 DDX23 EIF3B ENO1 SPTA1 RPAP2 PRDX1 RPS8 MTA2 GTF2I HSP90AB1 HEATR1 RRS1 ANXA4 SS18 IDH2 VAV1 RPS12 DDX52 SERPINA1 EFTUD2 TAP1 DHX9 CFL1 TUBA4A FLI1 NME1 NXF1 MATN3 ZNF512 TOX4 SMC3 SYK NUP205 PKM VCL MDC1 HADHA NUP210 MX2 NUP35 JUP SSB EVPL NUP85 HCLS1 KHSRP ATP5PO CORO1C ARHGAP4 TRIP12 DCD ACTA1 MYH10 CS DBNL LMNA CCT8 SMARCD2 GATAD2A HMGCL HMGB2 YWHAG DIDO1 MTHFD1 ZFR RPS3A GAPDH HNRNPR RUVBL1 LUC7L2 RPL18A AFP FGB ZC3HAV1 PRKCSH KRT14 RUVBL2 DDX1 SLC25A1 ACTR2 HNRNPA0 LSP1 ITGA2B SERPINC1 SP2 RBP4 ITIH3 LYAR PFN1 GOLGA3 ARPC5 GATAD2B MDH2 DARS2 IKZF3 ITGB2 HBG1 ATP2A3 ZC3H18 CTSD FBL TALDO1 CASP14 HVCN1 LMNB2 SF3B2 ILF3 INF2 GIMAP4 NUP160 CRYZ GALNT5 AIFM1 SNRPD2 RPL34
Column: ACEL-25-e70346-s002.xlsx-Proteins-Gene_Symbol

Paper: PMC12723716
